Source: Rummagene, which extracts columns of genes from supplementary tables. Genes are given as human symbols even where the study used another organism, and not in the table's order.

Genes (1840): AAK1 ABCC1 ABHD2 ABI1 ABI2 ABL1 ABR ACAP2 ACBD3 ACBD6 ACER3 ACSL3 ACSL4 ACTB ACTG1 ACTN1 ACTR2 ACTR3 ACYP2 ADA2 ADAM17 ADAM19 ADAM28 ADCY7 ADD1 ADGRB3 ADGRE5 ADGRG5 ADGRG6 ADK ADNP AFF1 AFF3 AFG1L AFG2A AFTPH AGFG1 AGO2 AGO3 AGO4 AGPAT3 AGPS AGTPBP1 AHCTF1 AHCYL2 AHI1 AHNAK AHR AIG1 AKAP13 AKAP6 AKAP9 AKIRIN2 ALCAM ALMS1 ALOX5 ALOX5AP ALPK1 AMD1 ANKHD1 ANKIB1 ANKRD10 ANKRD11 ANKRD12 ANKRD13D ANKRD36 ANKRD36C ANKRD44 ANKS1A ANKUB1 ANO10 ANO6 ANP32A ANPEP ANTXR2 ANXA1 ANXA2 ANXA5 AOAH AOPEP AP1G1 AP1S2 AP1S3 AP3B1 AP3S1 APAF1 APBA1 APBB1IP APC APLP2 APP ARAP2 ARB2A AREG ARF1 ARF4 ARGLU1 ARHGAP15 ARHGAP17 ARHGAP18 ARHGAP21 ARHGAP24 ARHGAP25 ARHGAP26 ARHGAP30 ARHGAP31 ARHGAP32 ARHGAP5 ARHGDIB ARHGEF18 ARHGEF6 ARHGEF7 ARID1A ARID1B ARID2 ARID3A ARID4A ARID4B ARIH1 ARK2N ARL15 ARL4C ARL5A ARL8B ARMH3 ARPC1B ARPC2 ARPC5 ARRB1 ASAH1 ASAP1 ASCC3 ASH1L ASPH ASXL1 ASXL2 ATE1 ATF4 ATF6 ATF7IP ATG10 ATG3 ATG7 ATL2 ATM ATOSA ATP10A ATP11A ATP11B ATP13A3 ATP1A1 ATP1B3 ATP2A2 ATP2B1 ATP2B4 ATP5F1B ATP5MC2 ATP6V0A2 ATP6V0E1 ATP6V1A ATP8A1 ATP8B4 ATR ATRN ATRX ATXN1 ATXN10 ATXN2 ATXN7 AUTS2 AVEN AVL9 AXL B2M B4GALT1 B4GALT5 BABAM2 BACH1 BACH2 BANK1 BASP1 BAZ1A BAZ2B BBX BCL11A BCL2 BCL6 BCL7A BCLAF1 BICC1 BICD1 BID BLNK BLOC1S6 BLTP1 BMP2K BNIP2 BOD1L1 BORCS5 BRD10 BRD2 BRWD3 BTAF1 BTBD7 BTBD9 BTF3 BTG1 BTLA BZW2 C11orf58 C12orf75 C1GALT1 C1orf162 C1orf21 C1orf54 C9orf72 CA8 CAB39 CACNA2D3 CACNB4 CACUL1 CADM1 CALCRL CALM1 CALR CAMK1D CAMK2D CAND1 CAPN2 CAPRIN1 CAPZA1 CAPZA2 CAPZB CARD11 CASK CASP8 CAST CAT CBFB CBL CBLB CCDC102B CCDC121 CCDC126 CCDC146 CCDC18 CCDC186 CCDC47 CCDC50 CCDC6 CCDC61 CCDC69 CCDC88A CCDC91 CCM2 CCNI CCNK CCNY CCSER1 CCSER2 CCT2 CD164 CD226 CD2AP CD302 CD36 CD38 CD4 CD44 CD46 CD48 CD53 CD55 CD58 CD74 CD83 CD86 CDC14A CDC40 CDC42 CDC73 CDK14 CDK17 CDK19 CDKAL1 CDKL5 CDR2 CDV3 CDYL CEBPD CELF1 CELF2 CENPC CEP128 CEP170 CEP192 CEP350 CEP83 CEP85L CEPT1 CERS6 CERT1 CFLAR CHD1 CHD2 CHD6 CHD9 CHPT1 CHST11 CIITA CKLF CLASP1 CLASP2 CLCN5 CLEC12A CLEC2B CLEC4C CLEC7A CLEC9A CLIC1 CLIC2 CLINT1 CLIP1 CLK1 CLN8 CLNK CLSTN2 CLTC CMC1 CMIP CMTM6 CNOT6L CNPY3 CNTLN COBLL1 COL24A1 COL26A1 COMMD10 COP1 COPA CORO1A CORO1C COTL1 COX4I1 COX7C CPEB2 CPLANE1 CPNE3 CPNE8 CPPED1 CPQ CPSF6 CPVL CREB1 CREB3L2 CREB5 CREBBP CRIM1 CRIP1 CRLF3 CRYBG1 CSF2RA CSF3R CSGALNACT1 CSGALNACT2 CSNK1G1 CSNK1G3 CST3 CTBP2 CTNNA1 CTNNB1 CTNND1 CTSB CTSC CTSS CTSZ CTTNBP2NL CUEDC1 CUL1 CUX1 CUX2 CWF19L2 CXCR4 CYB561A3 CYB5R4 CYBA CYBB CYFIP2 CYLD CYP46A1 CYRIA CYTH4 CYTIP CYYR1 DAAM1 DAB2 DACH1 DAPK1 DAPK2 DAPP1 DAZAP2 DCAF6 DCLRE1C DCP2 DCUN1D1 DDHD1 DDX17 DDX21 DDX24 DDX3X DDX3Y DDX6 DECR1 DEK DENND1A DENND1B DENND3 DENND4A DENND5A DENND5B DERL3 DGKD DHRSX DHX15 DIAPH1 DIAPH2 DIDO1 DIP2A DIP2B DIPK1A DIPK2A DISC1 DLG1 DLX2 DMTF1 DMXL1 DMXL2 DNAAF9 DNAJA1 DNAJC1 DNAJC13 DNAJC15 DNASE1L3 DNM1L DNM2 DOCK10 DOCK11 DOCK5 DOCK7 DOCK8 DOP1A DPYD DPYSL2 DSE DST DSTN DTNA DTNBP1 DUSP1 DUSP11 DUSP5 DYM DYNC1H1 DYNC1LI1 DYNLT1 ECHDC1 ECPAS EDEM1 EEA1 EEF1A1 EEF1B2 EEF1G EEF2 EEIG2 EFHD2 EFR3A EHMT1 EIF1 EIF3A EIF3H EIF3K EIF3L EIF4A1 EIF4B EIF4E EIF4G3 EIF5 EIF5B ELF1 ELMO1 ELOVL5 ELP2 EMB EMILIN2 EML4 EMP3 ENO1 ENO4 ENOX1 ENPP1 ENTPD1 EP300 EPB41 EPB41L2 EPC1 EPHB1 EPRS1 EPS15 EPSTI1 ERAP2 ERBIN ERC1 ERCC6L2 ERN1 ERO1A ERO1B ERP29 ERP44 ESCO1 ESYT2 ETF1 ETNK1 ETS2 EVI5 EVL EWSR1 EXOC1 EXOC2 EXOC6 EXOC6B EXT1 EYA3 EZH2 EZR F13A1 FAF1 FAM117B FAM120A FAM120B FAM135A FAM13B FAM168A FAM193A FAR1 FARP2 FARS2 FAU FBXL5 FBXO11 FBXO33 FBXO34 FBXW11 FBXW7 FCER1A FCGRT FCHSD2 FCN1 FEZ2 FGD2 FGD4 FGD6 FGL2 FGR FHIP1A FIP1L1 FKBP15 FKBP5 FLI1 FLNA FLNB FLT3 FMN1 FMNL1 FMNL2 FMNL3 FNBP1 FNBP4 FNDC3A FNDC3B FNIP1 FNIP2 FOS FOXJ3 FOXN2 FOXN3 FOXP1 FRY FRYL FTH1 FTL FUS FUT8 FXYD5 FYB1 FYN G3BP2 GAB1 GAB2 GAB3 GABARAP GALNT1 GALNT2 GANC GAPDH GAPVD1 GAS7 GBE1 GCC2 GCLC GCNT2 GDI2 GGA2 GGNBP2 GLB1 GLCCI1 GLCE GLG1 GLIPR1 GLS GLT1D1 GLUD1 GLYR1 GMCL1 GMDS GNA13 GNAI3 GNAQ GNAS GNG2 GNG5 GNG7 GNPTAB GOLGA4 GOLGB1 GOLIM4 GOLPH3 GPAT3 GPATCH2 GPATCH2L GPCPD1 GPD2 GPM6B GPR183 GPRIN3 GRAMD1B GRB2 GRIP1 GRK3 GRN GRSF1 GSAP GSK3B GSTK1 GSTP1 GTF2B GTF2E2 GTF2F2 GTF2I GZMB H3-3A HACD2 HAVCR2 HCK HCLS1 HDAC4 HDAC8 HDAC9 HEATR5A HEATR5B HECTD1 HELZ HERC2 HERC3 HERC4 HERPUD1 HEXB HGSNAT HHAT HIBCH HIF1A HIPK1 HIPK2 HIPK3 HIVEP1 HIVEP2 HLA-A HLA-B HLA-C HLA-DMA HLA-DMB HLA-DPA1 HLA-DPB1 HLA-DQA1 HLA-DQB1 HLA-DQB2 HLA-DRA HLA-DRB1 HLA-DRB5 HLA-E HMGB1 HNRNPC HNRNPD HNRNPK HNRNPM HNRNPU HOOK3 HPS5 HS3ST3B1 HSP90B1 HSPA5 HSPA8 HSPA9 HTT HYCC1 IBTK ICAM3 ID2 IDH3A IDO2 IFI16 IFI30 IFNAR2 IFNGR1 IFNGR2 IGF2BP2 IGF2R IGSF6 IKZF1 IL10RA IL13RA1 IL17RA IL18R1 IL3RA IL6R IMMP2L INO80 INPP4A INPP5D INPP5F INSR INTS6 INVS IP6K2 IPCEF1 IPMK IQGAP1 IQGAP2 IQSEC1 IRAG2 IRAK3 IRF2BP2 IRF4 IRF7 IRF8 ITCH ITFG1 ITGA4 ITGAL ITGAX ITGB1 ITGB2 ITM2B ITM2C ITPR1 ITPR2 ITSN2 IVNS1ABP JAK2 JAML JARID2 JAZF1 JCHAIN JMJD1C JUNB JUND KAT2B KAT6B KCNA5 KCNAB2 KCND3 KCNK10 KCNK6 KCNQ1 KCTD12 KCTD5 KDM1A KDM1B KDM2A KDM2B KDM4B KDM4C KDM5A KDM7A KHDRBS1 KHDRBS2 KIAA1958 KIDINS220 KIF13A KIF13B KIF16B KIF5B KLC1 KLF3 KLF6 KLHDC10 KLHL2 KLHL20 KLHL21 KLHL22 KLHL5 KMO KMT2C KMT2E KPNA1 KPNA3 KPNA4 KYNU LAIR1 LAPTM4A LAPTM5 LCORL LCP1 LCP2 LEMD3 LGALS1 LGALS2 LGMN LHFPL2 LILRA4 LIMD1 LIMD2 LIMS1 LITAF LMBR1 LONRF1 LPCAT2 LPGAT1 LPP LPXN LRBA LRCH3 LRMDA LRP1B LRPPRC LRRC36 LRRC8C LRRC8D LRRFIP1 LRRFIP2 LRRK1 LRRK2 LSP1 LST1 LY75 LY86 LYN LYPLAL1 LYRM4 LYST LYZ M6PR MACF1 MACROH2A1 MALT1 MAML2 MAML3 MAN1A1 MAN2B1 MANBA MAP2K1 MAP2K5 MAP2K6 MAP3K1 MAP3K11 MAP3K14 MAP3K2 MAP3K20 MAP3K3 MAP3K4 MAP3K5 MAP3K8 MAP4 MAP4K3 MAP4K4 MAP4K5 MAPK1 MAPK14 MAPKAPK2 MAPRE2 MARCHF1 MARCHF11 MARCHF6 MARCHF7 MARCHF8 MARK3 MAT2A MBD2 MBNL1 MBNL2 MBP MCC MCL1 MCM9 MCOLN2 MCPH1 MCTP1 MDFIC MDM4 MDN1 MED12L MED13L MEF2A MEF2C MEF2D MEGF9 METTL15 MFF MFN1 MFSD1 MFSD11 MGA MGAT4A MGAT5 MGLL MICAL2 MIER1 MKLN1 MLLT10 MLXIP MMRN1 MNAT1 MNDA MOB1B MOB3A MOB3B MPEG1 MPP7 MPRIP MRE11 MRPS27 MRTFA MS4A4E MSI2 MSL2 MSN MSRA MT-ATP6 MT-ATP8 MT-CO1 MT-CO2 MT-CO3 MT-CYB MT-ND1 MT-ND2 MT-ND3 MT-ND4 MT-ND4L MT-ND5 MT-ND6 MTAP MTDH MTMR1 MTMR10 MTMR3 MVB12B MXD1 MYCBP2 MYH9 MYLIP MYO1D MYO1E MYO1F MYO9A MZB1 N4BP2 N4BP2L1 N4BP2L2 NAAA NAALADL2 NAIP NAMPT NAP1L1 NAV1 NBAS NBEA NBPF12 NCALD NCKAP5 NCOA1 NCOA2 NCOA7 NDEL1 NDFIP1 NDRG1 NDUFA13 NDUFS4 NEDD9 NEGR1 NEK7 NF1 NFAT5 NFATC2 NFE2L2 NFKB1 NFKBIA NFKBIZ NFX1 NGLY1 NIBAN1 NIBAN3 NIN NIPAL2 NLRP1 NME2 NOPCHAP1 NOTCH2 NPC1 NPC2 NR1D2 NR2C2 NR3C1 NR4A2 NRDC NRIP1 NRP1 NSD1 NSD3 NSF NT5C2 NUBPL NUCB2 NUCLEOLIN NUMB NUP153 NUP160 NUP98 OFD1 OGA OGDH OGFRL1 OGT OPA1 OSBPL11 OSBPL3 OSBPL8 OSBPL9 OTULINL OXR1 OXSR1 P2RY14 P2RY8 P3H2 PABPC1 PACS1 PACSIN1 PACSIN2 PAFAH1B1 PAG1 PAK1 PAK2 PALM2AKAP2 PAN3 PANK2 PAPOLA PAPSS1 PARP14 PARP4 PARP8 PARVG PAWR PBRM1 PBX3 PCBP2 PCCA PCED1B PCGF5 PCM1 PCMTD1 PCNX1 PCNX2 PCNX4 PCSK5 PDCD4 PDE4B PDE4D PDE7A PDE7B PDE8A PDIA3 PDIA6 PDLIM5 PDZD8 PELI2 PER1 PFDN5 PFKFB2 PGGT1B PGK1 PHACTR1 PHACTR2 PHC3 PHEX PHF14 PHF20 PHF20L1 PHF21A PHF3 PHLPP1 PHYKPL PI4KA PIAS1 PIBF1 PICALM PID1 PIGN PIK3AP1 PIK3C2A PIK3CA PIK3CB PIK3CD PIK3CG PIK3R1 PIK3R5 PIKFYVE PIP4K2A PIP5K1A PITPNC1 PJA2 PKM PKN2 PKP4 PLA2G4A PLAC8 PLAGL1 PLBD1 PLCB1 PLCG2 PLCL2 PLD4 PLEK PLEKHA2 PLEKHA5 PLEKHD1 PLEKHM3 PLEKHO1 PLSCR1 PLXDC2 PLXNA4 PLXNC1 PNISR PNPLA8 POLB POLK POLR2J3 PON2 POU2F2 PPA1 PPA2 PPARA PPIB PPIP5K2 PPM1H PPM1K PPM1L PPP1CB PPP1R12A PPP1R12B PPP1R14B PPP1R16B PPP1R2 PPP1R21 PPP2CA PPP2R5A PPP2R5C PPP3CB PPP3CC PPP4R3B PPT1 PPTC7 PRCP PRDM2 PRELID2 PREX1 PRH1 PRIM2 PRKAG2 PRKAR1A PRKCA PRKCB PRKCE PRKD3 PRMT2 PRMT3 PRPF38B PRR14L PRRC2C PSEN1 PSMB8 PSMC6 PSMD1 PSME4 PSTPIP2 PTBP3 PTEN PTK2 PTK2B PTMA PTP4A2 PTPN1 PTPN11 PTPN12 PTPN2 PTPN22 PTPRC PTPRE PTPRJ PTPRM PTPRS PTTG1IP QKI R3HCC1L R3HDM1 R3HDM2 RAB10 RAB11A RAB11FIP1 RAB1A RAB2A RAB31 RAB3GAP1 RAB6A RAB7A RAB8B RABGAP1L RABGEF1 RABL6 RAC1 RAD23B RAD51B RAF1 RALGAPA2 RALGPS2 RANBP2 RANBP9 RAP1A RAP1B RAP1GAP2 RAP1GDS1 RAPGEF1 RARS2 RASA1 RASA2 RASAL2 RASSF2 RASSF3 RAVER2 RB1 RBBP4 RBM25 RBM39 RBM6 RBMS1 RBMS3 RBMX RBPJ RC3H1 RCC2 RCOR1 RCSD1 RDX REEP3 REL RELL1 REPS1 RERE REV3L RFX3 RFX7 RGS10 RGS18 RGS7 RHBDD1 RHEX RHOQ RICTOR RIF1 RILPL2 RIN3 RIPK2 RIPOR2 RLF RLIM RNASEH2B RNASEK RNASET2 RNF11 RNF111 RNF13 RNF130 RNF138 RNF144B RNF149 RNF169 RNF19A RNF213 RNF216 RNF220 RNF24 RNH1 ROCK1 ROCK2 RPL10 RPL10A RPL11 RPL13A RPL14 RPL17 RPL18 RPL18A RPL21 RPL23 RPL23A RPL26 RPL27A RPL28 RPL29 RPL30 RPL31 RPL32 RPL34 RPL36 RPL36A RPL37 RPL37A RPL41 RPL5 RPL8 RPLP0 RPLP1 RPLP2 RPN2 RPS10 RPS12 RPS14 RPS15 RPS15A RPS16 RPS17 RPS18 RPS2 RPS21 RPS23 RPS24 RPS25 RPS26 RPS27A RPS28 RPS29 RPS4X RPS6 RPS6KA2 RPS6KA5 RPS6KC1 RPS8 RPS9 RPSA RRBP1 RREB1 RSRC1 RSRC2 RTN1 RTN4 RUBCN RUBCNL RUFY3 RUNX1 RUNX2 RUNX3 S100A10 S100A4 S100A6 S100A9 S100PBP S100Z SACM1L SAMD12 SAMHD1 SAMSN1 SARAF SAT1 SBF2 SBNO1 SCAF11 SCAMP5 SCAPER SCARB2 SCFD1 SCLT1 SCMH1 SCN9A SCRN1 SDCCAG8 SEC23A SEC24B SEC31A SEC61B SEC63 SEL1L SEL1L3 SELENOF SELENOS SELPLG SEMA3C SENP5 SENP6 SENP7 SEPTIN11 SEPTIN6 SEPTIN7 SEPTIN9 SERINC5 SERPINF1 SERTAD2 SESTD1 SETBP1 SETD5 SETD7 SF1 SFMBT2 SFT2D2 SGK3 SGMS2 SH2D3C SH3BGRL SH3BGRL3 SH3D19 SH3KBP1 SH3RF1 SH3TC1 SHLD2 SHTN1 SIGLEC6 SIK2 SIK3 SIL1 SINHCAF SIPA1L1 SIPA1L3 SIRT1 SKAP2 SKIC3 SLAMF7 SLC12A6 SLC15A4 SLC20A1 SLC20A2 SLC23A2 SLC24A4 SLC25A13 SLC25A3 SLC25A31 SLC25A33 SLC25A6 SLC2A9 SLC35A3 SLC35F3 SLC35F5 SLC38A1 SLC38A2 SLC38A9 SLC39A10 SLC39A11 SLC41A2 SLC46A3 SLC4A7 SLC71A2 SLC7A11 SLC7A6 SLC8A1 SLC9A7 SLC9A9 SLCO3A1 SMAP2 SMARCA2 SMARCC1 SMC5 SMC6 SMCHD1 SMG1 SMG7 SMIM14 SMYD3 SND1 SNRK SNTB1 SNX10 SNX13 SNX14 SNX2 SNX29 SNX3 SNX30 SNX9 SOAT1 SON SORL1 SOS1 SOS2 SOX4 SP100 SP110 SP3 SPAG9 SPATA13 SPATS2 SPATS2L SPCS2 SPCS3 SPECC1 SPEN SPG11 SPI1 SPIB SPIDR SPN SPOP SPOPL SPPL2A SPPL3 SPTLC2 SQSTM1 SRBD1 SREBF2 SREK1 SRGN SRPK2 SRRM1 SRRM2 SRSF10 SRSF3 SRSF5 SSBP2 SSH2 SSR1 ST18 ST3GAL2 ST3GAL4 ST3GAL6 ST8SIA4 STAG1 STAG2 STAMBPL1 STAT3 STAT5B STIM1 STIM2 STK10 STK17B STK24 STK3 STK31 STK38 STK38L STK39 STK4 STRBP STX11 STX12 STX18 STX7 STXBP3 STXBP5 SUFU SULF2 SUMF1 SUPT3H SUSD1 SUSD6 SVIL SYAP1 SYCP2L SYK SYNCRIP SYNRG TAB2 TACC1 TAGLN2 TANC2 TANK TAP1 TAP2 TAPBP TARBP1 TASP1 TBC1D1 TBC1D12 TBC1D22A TBC1D23 TBC1D32 TBC1D4 TBC1D5 TBC1D8 TBC1D9 TBL1X TBL1XR1 TBXAS1 TCF4 TCTN3 TDRD3 TEC TENT5A TES TET2 TET3 TEX2 TFCP2 TFEC TGFBI TGFBR2 TGOLN2 THADA THEMIS2 THRAP3 THUMPD2 TIAM1 TLE4 TLK1 TLN1 TLR2 TM9SF2 TM9SF3 TMBIM4 TMCC1 TMEM123 TMEM131L TMEM154 TMEM156 TMEM165 TMEM170B TMEM243 TMEM260 TMEM63A TMEM65 TMEM87A TMOD3 TMSB10 TMSB4X TMTC2 TNFAIP2 TNFAIP8 TNFRSF21 TNFSF13B TNPO1 TNRC18 TNRC6B TOGARAM1 TOX TPD52 TPK1 TPM3 TPP1 TPP2 TRAF3 TRAF3IP3 TRAK1 TRAM1 TRAPPC10 TRAPPC11 TRAPPC9 TRERF1 TRIM22 TRIM38 TRIM44 TRIO TRIT1 TRPM7 TRPS1 TRRAP TSC22D2 TSPAN13 TSPAN33 TTC14 TTC17 TTC19 TTC28 TTC3 TTC39C TUBA1A TUBA1B TUBB6 TULP4 TUT4 TUT7 TXNDC5 TXNIP TYMP TYROBP UBAC2 UBAP2 UBE2B UBE2D2 UBE2D3 UBE2E2 UBE2E3 UBE2J1 UBE2K UBE2Q2 UBE2R2 UBE2W UBQLN1 UBR2 UBR3 UBR4 UBR5 UFL1 UGCG UHRF2 UMAD1 UPF2 USO1 USP10 USP15 USP24 USP25 USP3 USP32 USP4 USP45 USP47 USP8 USP9X USP9Y UST UTRN UTY VAC14 VAPA VASH1 VAV3 VCAN VCL VCP VEGFB VIM VMP1 VOPP1 VPS13B VPS13C VPS13D VPS35 VPS36 VPS45 VPS50 VPS8 VRK2 VSIR VTI1A WAPL WASF2 WASHC4 WDFY2 WDFY3 WDFY4 WDPCP WDR11 WDR33 WDR37 WDR41 WDR49 WDR7 WDR70 WIPF1 WNK1 WRN WSB1 WWOX WWP2 XPO7 XPR1 XRCC4 XRCC5 XRN2 XYLT1 YBX1 YBX3 YEATS2 YLPM1 YME1L1 YPEL5 YTHDF3 YWHAB YWHAG YWHAZ YY1 ZBTB11 ZBTB20 ZC3H12C ZC3HAV1 ZCCHC7 ZDHHC14 ZDHHC17 ZDHHC20 ZDHHC21 ZEB1 ZEB2 ZFAND3 ZFAND6 ZFAT ZFC3H1 ZFHX3 ZFP36 ZFP36L1 ZFYVE16 ZFYVE26 ZHX2 ZMYM2 ZMYND8 ZNF106 ZNF121 ZNF124 ZNF148 ZNF280D ZNF366 ZNF407 ZNF516 ZNF589 ZNF609 ZNF638 ZNF644 ZNF652 ZNF710 ZNF736 ZNF800 ZNF804A ZNF846 ZNRF2 ZRANB2 ZRANB3 ZSWIM6 ZZEF1
Column: 41590_2025_2234_MOESM3_ESM.xlsx-Supplementary_Table_1-SUPPLEMENTARY_TABLE_1_List_of_DEG_for_each_DC_subset_in_the_PanDC_dataset_See_Extended_Data_Figure_1

Genes (1206): AAK1 ABCA10 ABCA5 ABCA9 ABCB10 ABCC1 ABCC4 ABHD17B ABI2 ABI3 ABR ACADSB ACAP1 ACER3 ACOT13 ACOXL ACP3 ACSL1 ACSL5 ACSM3 ACSS2 ACTN1 ACVR2A ADA2 ADAM12 ADAM22 ADAM28 ADAM8 ADAP2 ADARB1 ADD3 ADGRG5 ADTRP AEBP1 AEBP2 AFDN AFF3 AGBL3 AGTPBP1 AHI1 AHR AKAP13 AKNAD1 AKT1S1 AKT3 ALK ALOX5 ALOX5AP ANK3 ANKRD10 ANKRD28 ANKRD33B ANO9 ANTXR2 ANXA1 ANXA2 ANXA4 ANXA5 ANXA6 ANXA7 AOAH AOPEP APAF1 APBA1 APBB1IP APC APIP APLP2 APOBR APOLD1 APP ARAP2 ARHGAP10 ARHGAP15 ARHGAP18 ARHGAP22 ARHGAP24 ARHGAP25 ARHGAP26 ARHGAP27 ARHGAP4 ARHGAP9 ARHGDIB ARHGEF2 ARID3B ARID4A ARID5B ARK2N ARL17A ARL17B ARNT2 ARRB1 ARRB2 ASAP1 ASB2 ASPH ATF5 ATL2 ATOSA ATOX1 ATP10A ATP11C ATP1A1 ATP2A3 ATP2B1 ATP2B4 ATP6AP1 ATP6V0A1 ATP6V0A2 ATP6V1B2 ATP8B1 ATP8B4 ATXN1 ATXN7L1 AXL AZIN2 B4GALT1 BACH1 BASP1 BBS9 BCL11A BCL2 BCL2L11 BCL6 BCL7A BCLAF3 BCOR BET1 BICD1 BIN2 BIRC2 BIRC3 BLK BLNK BLVRA BMAL1 BMAL2 BMP2K BNIP3L BTBD3 BTG1 BTG2 BTK BTN2A2 BUB3 C12orf75 C1RL C2CD5 C9orf72 CACNA2D1 CACNA2D3 CACNB4 CALCRL CALR CAMK2D CAMSAP2 CAMTA1 CAPN2 CARD11 CASP10 CBL CBX1 CCDC138 CCDC186 CCDC32 CCDC50 CCDC88C CCL17 CCND2 CCNG2 CCNYL1 CCR7 CCSER1 CCSER2 CD101 CD200 CD274 CD2AP CD300LF CD36 CD38 CD40 CD48 CD55 CD58 CD63 CD80 CD81 CD83 CD84 CD86 CD99 CDC42BPA CDHR3 CDK17 CDKN1A CDYL CDYL2 CEACAM21 CELF2 CEP135 CEP350 CEP85L CERS4 CERS6 CFAP251 CFP CHD3 CHD6 CHD7 CHD9 CHML CHPT1 CIITA CKLF CLDND1 CLEC10A CLEC16A CLEC4A CLEC4C CLEC7A CLECL1 CLIC2 CLIC3 CLIP2 CLMN CLN8 CLPTM1 CMIP CMKLR1 CNDP2 CNR2 COA1 COBLL1 COG6 COL24A1 COMMD1 COTL1 CPD CPEB2 CPED1 CPNE8 CPQ CREB3L2 CREBL2 CREM CRYBG1 CRYM CSF2RA CSGALNACT2 CST3 CST7 CTNND1 CTNS CTSA CTSC CTSH CTTNBP2NL CUEDC1 CUX2 CX3CR1 CYBB CYBRD1 CYFIP2 CYP1B1 CYREN CYSLTR1 CYTH1 CYTH4 CYYR1 DAAM1 DAB1 DACH1 DAGLB DAPK1 DAPP1 DAZL DCAF6 DCAKD DCBLD1 DDB2 DDX60 DEGS1 DENND1A DENND2B DENND3 DENND4A DENND4C DENND5A DERL3 DGKD DGKH DGLUCY DHTKD1 DIMT1 DISC1 DLD DLGAP2 DMD DNAI3 DNAJB6 DNAJC21 DNM1 DOCK10 DOCK5 DOP1B DPYD DRAM1 DRD4 DSCAML1 DSE DSG2 DTNBP1 DUSP16 DUSP22 DUSP4 E2F5 EBI3 EDARADD EDIL3 EEF2K EEIG2 EEPD1 EFCAB6 EFNA5 EHD4 EIF2AK2 EIF4G3 ELL EMB EMC2 EMILIN2 EMP3 ENG ENOSF1 ENOX1 ENTPD1 ENTPD7 EPB41L3 EPDR1 EPHB1 EPHX2 EPM2AIP1 EPS15 ERCC6 ERICH1 ERN1 ESYT1 ETS1 ETV3 EVI2A EVI5 EXOC6 EXT1 EZH2 FAM107B FAM135A FAM20C FAR1 FBN1 FBXL14 FCER1G FCGRT FGD4 FGL2 FGR FHIP1A FKBP5 FLI1 FLNA FLOT2 FLT3 FLVCR2 FMN1 FMNL2 FNBP1L FNDC3A FNDC3B FNIP2 FOCAD FOXO1 FPR3 FRS2 FRY FSCN1 FUCA1 FUT8 FYB1 G3BP1 GABPB1 GALNT11 GALNT2 GALNT3 GAPT GAS6 GAS7 GCLC GCNT1 GLA GLCCI1 GLIPR1 GLT1D1 GMDS GNAL GNAQ GOLM2 GPAT3 GPC5 GPD2 GPR132 GPR137B GPR153 GPR157 GPR160 GPR183 GPR39 GPR65 GPR68 GPR82 GPSM2 GRAMD1B GRAMD2B GRHPR GRIP1 GRK3 GRSF1 GSAP GSN GTF2E2 GUCY1A1 GZMB H2AC6 H2AJ H6PD HAVCR2 HCK HDAC4 HDAC9 HDX HEATR5A HEATR5B HELLS HERPUD1 HHAT HIVEP3 HK1 HLA-DMA HLA-DMB HLA-DPA1 HLA-DPB1 HLA-DQA1 HLA-DQA2 HLA-DQB1 HLA-DRA HLA-DRB1 HLA-DRB5 HLA-F HM13 HMGCS1 HMGN3 HMSD HNRNPLL HOMER2 HPS3 HRH2 HSD17B4 HSH2D HTR7 HYCC1 ICAM1 ICOSLG ID2 IDH3A IER3 IER5 IFI16 IFI30 IFI44 IFI44L IFNAR2 IFNGR1 IFNLR1 IFT43 IFT88 IGF1 IGF1R IGF2R IGSF6 IL13RA1 IL15 IL17RA IL18 IL18BP IL18R1 IL1B IL1RAP IL21R IL40 IL4I1 IL6R IL6ST IL7R INPP5F INSIG1 INSL6 IPCEF1 IQGAP2 IQSEC1 IRF1 IRF2 IRF4 IRF7 IRF8 ISCU ISG20 ITGA4 ITGAM ITGAX ITGB2 ITGB7 ITM2C ITPK1 ITPKB ITPR2 IVD IVNS1ABP JADE3 JAK2 JAK3 JAML JAZF1 JCHAIN JUNB KCNAB2 KCND2 KCNK10 KCNK13 KCNK6 KCTD5 KDM2B KDM4C KDM7A KHDRBS2 KIF2A KLF7 KLHDC4 KMO KMT5A KRAS L3MBTL4 LAD1 LAIR1 LAMB1 LAMP3 LAMP5 LCP1 LCP2 LGALS2 LGMN LHFPL2 LHFPL6 LILRA4 LILRB1 LILRB4 LIMCH1 LIME1 LIMS1 LIPA LMNA LMNB1 LMO4 LONRF1 LONRF2 LPAR1 LPAR6 LPCAT1 LPCAT2 LPIN1 LRBA LRMDA LRP12 LRP8 LRPAP1 LRRC8B LRRC8C LRRFIP2 LRRK2 LTB LUZP1 LY75 LY86 LYST LYZ LZTFL1 MACC1 MACF1 MAFG MALT1 MAML2 MAML3 MAN1A1 MAN2A2 MAP1A MAP2K4 MAP2K6 MAP3K13 MAP3K20 MAP4K4 MAPK8 MAPKAPK2 MAPRE2 MARCHF1 MARCKS MARCKSL1 MBOAT2 MBP MBTPS1 MCC MCF2 MCUB MDFIC MDN1 MED13L MEF2C MEGF9 MEIS1 MFSD1 MGAT4A MGLL MGME1 MGST1 MGST3 MIA3 MICAL2 MIDEAS MKNK1 MLLT3 MLLT6 MLXIP MMD MMP16 MMP25 MNAT1 MOB3B MOSPD2 MPC1 MPEG1 MPP3 MPP7 MPPED2 MRC1 MREG MRTFA MSI2 MTF1 MTHFD1L MTHFS MTMR1 MX2 MXD1 MXI1 MYADM MYB MYH9 MYLIP MYO1F MYOF MZB1 N4BP2L1 NAA25 NAA38 NAAA NAALADL2 NABP1 NADK NAGA NAIP NAPB NAV1 NAV2 NBEA NCALD NCEH1 NCF2 NCOA3 NCR2 NDE1 NEDD1 NEDD9 NEK4 NEK6 NEK8 NET1 NEU3 NFKB2 NFKBIA NGLY1 NIBAN1 NIBAN3 NMRK1 NOL4L NPAS3 NPC1 NQO1 NR3C1 NR4A3 NR6A1 NRCAM NRP1 NRP2 NRXN2 NT5DC1 NUB1 NUBP1 NUBPL NUCB2 NUP160 NUP210 NYAP2 OAS1 OGFR OGFRL1 OPHN1 OPN3 OPRM1 ORC3 OSBPL1A OSBPL3 OSCAR OSTF1 OTULINL OXNAD1 OXR1 P2RX1 P2RY10 P2RY13 P2RY14 P2RY6 P2RY8 P3H2 PACS1 PACSIN1 PAFAH2 PAG1 PAK1 PALD1 PALLD PALM2AKAP2 PAQR3 PARD3B PARVB PBX1 PC PCED1B PCGF5 PDE4A PDE4B PDGFB PDGFC PDLIM5 PELI1 PFKL PGAP1 PGD PGGHG PHACTR2 PHC2 PHEX PHLPP1 PI4KA PIAS1 PIEZO2 PIK3AP1 PIK3CA PIK3CD PIK3R5 PIR PITPNC1 PKM PLA2G4A PLA2G7 PLAAT3 PLAC8 PLAGL1 PLAU PLAUR PLBD1 PLBD2 PLCB1 PLCB2 PLCL1 PLD1 PLD4 PLEKHG1 PLGRKT PLP2 PLPP1 PLXDC2 PLXNA4 PLXNC1 PMEPA1 PNKD PNPLA6 PNRC1 POC1B POFUT3 POGLUT1 POLB PON2 POU2F1 POU6F2 PPIF PPIL2 PPP1R15B PPP2R5A PPT1 PRDM2 PREX1 PRKCA PRKCB PRKCE PRMT3 PRMT7 PSAP PSD3 PSIP1 PSTPIP2 PTGDS PTGIR PTK2B PTPN12 PTPN22 PTPN6 PTPRJ PTPRS PXK QSOX1 QTMAN RAB11A RAB31 RAB5B RAB7B RAB8B RAB9A RAC2 RALGPS2 RAMP1 RAP1GAP2 RAP2B RAPGEF1 RARRES2 RASAL1 RASAL2 RASGRF1 RASGRP3 RASSF2 RASSF4 RBPMS RCBTB2 RCL1 RCN1 RDX REL RELB RELN RERE REV1 RFTN1 RGS1 RGS12 RGS18 RGS7 RHEX RIN3 RIPOR2 RIT1 RMC1 RMI1 RNASET2 RNF115 RNF144A RNF144B RNF145 RNF149 RNF19B RNF24 ROBO1 ROR1 RORA RPS27L RPS6KA4 RSAD2 RTN4 RUBCNL RUNX2 RUNX3 RXRA S100A10 S100A4 S100B S100PBP SAMD12 SAMD4B SAMSN1 SAT1 SBNO2 SCAMP5 SCARB2 SCARF1 SCFD2 SCIMP SCMH1 SCN9A SCO2 SCRN1 SCT SCYL3 SEC61A2 SEL1L3 SELL SEMA4A SEMA4D SEMA5A SENP1 SERINC5 SERPINB1 SERPINB6 SERPINB9 SERPINF1 SESN3 SETBP1 SFMBT2 SFT2D1 SH2D3C SH3BP2 SH3BP5 SH3D19 SH3PXD2A SH3RF1 SH3RF3 SH3TC1 SHB SHOC1 SIAH1 SIL1 SINHCAF SIPA1L3 SIRPA SKAP2 SLA SLA2 SLC12A2 SLC12A3 SLC12A6 SLC12A7 SLC12A9 SLC1A2 SLC22A23 SLC24A3 SLC25A24 SLC25A25 SLC25A40 SLC2A13 SLC35A3 SLC35F3 SLC37A1 SLC39A10 SLC44A1 SLC44A2 SLC5A3 SLC5A6 SLC6A6 SLC7A11 SLC7A5 SLC7A6 SLC7A6OS SLC8A1 SLC8B1 SLC9A7 SLC9A9 SLCO3A1 SLCO5A1 SLX4IP SMAD3 SMARCB1 SMC6 SMG7 SMOC1 SMPD3 SMS SNAP29 SND1 SNN SNX11 SNX16 SNX18 SNX30 SNX8 SNX9 SOCS1 SORL1 SP110 SPATA13 SPATS2L SPECC1 SPI1 SPNS1 SPOCK2 SPPL2A SPRED1 SPTLC2 SQSTM1 SRGAP1 SSH1 ST14 ST3GAL4 ST3GAL5 ST3GAL6 ST8SIA1 STAB1 STAC STAMBPL1 STAP1 STARD7 STAT2 STEAP4 STIM1 STK10 STK32C STK39 STRBP STX12 SUCLG2 SUCO SUFU SUN2 SUSD1 SVIL SYK TAF5L TANK TAP2 TASL TASP1 TATDN3 TBC1D10A TBC1D12 TBC1D13 TBC1D14 TBC1D17 TBC1D9 TCF4 TCL1A TCP11L1 TCTN3 TDRD7 TENM3 TENT5A TEP1 TES TET3 TEX2 TFCP2 TFEB TFEC TGFBR1 TGFBR2 THBD TIAM1 TIFAB TIGAR TIMP1 TIMP2 TIPARP TLCD5 TLR7 TMCC3 TMEM123 TMEM131L TMEM150C TMEM156 TMEM164 TMEM176B TMEM178B TMEM243 TMEM268 TMEM63A TMEM87B TMTC2 TNF TNFAIP2 TNFAIP3 TNFRSF11A TNFRSF11B TNFRSF21 TNFRSF9 TNK2 TOGARAM1 TOM1 TOP6BL TOR1AIP2 TOX TPM4 TPMT TRAF1 TRAF3 TRAF4 TRAFD1 TREML1 TRIM14 TRIM16 TRIM24 TRIO TRIP10 TRIT1 TRMT11 TSC22D2 TSPAN14 TSPAN15 TSPAN33 TTBK2 TTC13 TTC28 TTC39A TTC39C TTL TTLL4 TTYH2 TTYH3 TUBA1A TUBB6 TVP23A TXNDC5 TYK2 TYMP UBAC2 UBASH3B UBE2J1 UCHL3 UGCG UGGT2 ULK1 ULK2 UNC93B1 USP12 USP15 USP6NL USP9Y UST UTRN UVRAG VASH1 VASP VAT1L VAV1 VAV2 VAV3 VEGFB VIPR2 VMP1 VOPP1 VPS13D VPS35 VSIR WARS1 WDFY2 WDFY3 WDFY4 WDR59 WLS WNT2B WNT5B WWOX XBP1 XKR4 XPO6 XXYLT1 YPEL1 ZBTB10 ZBTB46 ZC3H7B ZDHHC14 ZDHHC17 ZDHHC21 ZDHHC7 ZEB1 ZER1 ZFAT ZFP36L1 ZHX2 ZMAT3 ZNF169 ZNF260 ZNF267 ZNF292 ZNF366 ZNF43 ZNF516 ZNF532 ZNF577 ZNF589 ZNF710 ZNF791 ZNF804A ZNF93 ZNRF1
Column: 41590_2025_2234_MOESM3_ESM.xlsx-Supplementary_Table_2-SUPPLEMENTARY_TABLE_2_List_of_DEG_for_each_cell_cluster_in_day-4_culture_snMultiome-seq_dataset_See_Figure_1

Paper: PMC12396960 (part 1 of 2)
